Paper: PMC11059751
Gene lists read by software from the paper's tables and supplementary files (Rummagene). Names were converted to human gene symbols, whatever the organism studied; row order is not kept.

Column: 13148_2024_Article_1671.nxml-Table_1-Location
Genes (15): TANK, ABCG1, MTCH1, LMNA, MYLIP, PDK4, RASSF9, KLHDC4, IGF1R, NBPF20, CACNB1, TXNIP, ABCA1, BANP, ARID5B

Column: 13148_2024_Article_1671.nxml-Table_3-Gene
Genes (11): LIX1, TANK, ADGRG3, IGF1R, ZNRF1, RASSF9, NFE2L3, PDK4, DISC1, LGR6, ABCG1
